Source: Rummagene, which extracts columns of genes from supplementary tables. Genes are given as human symbols even where the study used another organism, and not in the table's order.

Genes (18): CCND3, ATM, NOTCH3, PTPN11, ATP10A, BCOR, ATR, TP53, KDM5A, EP300, SRSF2, ASXL1, IDH2, CUX1, TET2, DNMT3A, GRIN2A, PHF6
Column: main.nxml--Unnamed_4
Caption: GATA2, and DDX41 carriers-without HM for CH-related variants at the time of sample collection (**Table 1**)  Driver somatic variants detected in germ line RUNX1, GATA2, or DDX41 carriers-without HMBCORATP10APHF6CUX1IDH2NOTCH3EP300TET2DNMT3ASRSF2ATMGRIN2ATP53CCND3ATRPTPN11KDM5AASXL1

Genes (142): LUC7L2, RAD21, PAX5, FANCB, ETV6, NRAS, FANCF, PDGFRA, MTA2, SLX4, ALK, SNX25, KRAS, HDAC8, BCORL1, CREBBP, BRAF, ATG2B, DHX34, MAU2, NOP10, CTCF, PLK1, NF1, TPP1, BAP1, RAD51C, TERF1, BCL6, GNAS, SF3B1, TP53, RAD17, BCOR, FANCL, RAD1, NHP2, PTEN, DKC1, DDX41, NIPBL, RAD9A, IKZF1, NPM1, CDC25C, TINF2, CUX1, LAMB4, FLT3, PDS5A, PRPF19, RMI1, UBE2T, FAAP100, CDKN2A, KDM6A, COL2A1, KMT2A, SAMD9L, FEN1, CBL, IDH1, FANCD2, RUNX1, AURKB, TERF2, GSKIP, PDS5B, SETBP1, FANCM, CALR, SH2B3, CSF3R, TERF2IP, BRIP1, MET, ATRX, ZRSR2, STAG1, POT1, MBD1, JAK2, TET2, GUCY1A2, BLM, IDH2, ASXL2, SAMD9, WAPL, FANCC, CBLC, HRAS, PHF6, RAD51, DNMT3A, MRE11, FANCG, WT1, ACD, SMC1A, BRCA2, GAR1, MPL, FANCE, PARP6, SRP72, FBXW7, FANCA, MYLK, MECOM, ESCO1, SMC3, CDCA5, NOTCH1, TERT, GATA2, FANCI, CBLB, SRSF2, RPA1, STAG2, ESCO2, MYD88, MT-ND5, SLC12A3, CEBPA, WRAP53, MBD4, ANKRD26, JAK3, EZH2, NOTCH3, ASXL1, PTPN11, GATA1, U2AF1, PRKDC, BRCA1, ABL1, KIT, PPM1D, PALB2
Column: BLOODA_ADV-2023-010045-mmc3.xlsx-Myeloid_Gene_List-Original_name; BLOODA_ADV-2023-010045-mmc3.xlsx-Myeloid_Gene_List-Gene_symbol
Caption: Supplemental Table 2

Genes (139): RAD1, FANCB, DDX41, TERT, TPP1, SMC1A, FANCC, PDS5B, KMT2A, U2AF1, TET2, PPM1D, NRAS, RPA1, ANKRD26, ETV6, CBL, CALR, SF3B1, FLT3, ASXL1, SRSF2, RAD51C, STAG2, SETBP1, GATA1, SLX4, ATG2B, PRPF19, IDH2, CEBPA, KRAS, SH2B3, BLM, ZRSR2, PTPN11, TERF1, MBD4, MTA2, TERF2IP, PDGFRA, FANCF, DNMT3A, PARP6, ABL1, SRP72, HRAS, WRAP53, PTEN, SAMD9L, FANCL, STAG1, SAMD9, NOTCH3, BRCA1, BRAF, MRE11, MYLK, RAD51, CDKN2A, POT1, JAK3, FANCD2, ALK, EZH2, NF1, TINF2, TP53, MPL, RUNX1, FANCE, GSKIP, COL2A1, UBE2T, GAR1, CDC25C, ESCO1, CREBBP, DHX34, WT1, PHF6, RAD17, FANCM, PRKDC, PDS5A, CBLC, SMC3, PALB2, GNAS, KIT, CDCA5, IDH1, NHP2, GUCY1A2, SLC12A3, MET, FANCG, FANCI, AURKB, SNX25, KDM6A, NOTCH1, FEN1, JAK2, TERF2, PLK1, NIPBL, MECOM, BRIP1, FMC1-LUC7L2, BCOR, ASXL2, RMI1, CSF3R, DKC1, BAP1, RAD9A, PAX5, NOP10, LAMB4, ESCO2, BCL6, CBLB, ACD, FANCA, NPM1, MYD88, HDAC8, GATA2, FBXW7, IKZF1, RAD21, MAU2, BRCA2, MBD1, ATRX, CUX1, BCORL1, CTCF
Column: BLOODA_ADV-2023-010045-mmc3.xlsx-Myeloid_Gene_List-GRCh37_Ensembl_-_v87
Caption: Supplemental Table 2

Genes (41): CREBBP, TET2, NRAS, RUNX1, EZH2, JAK3, U2AF1, KIT, GATA2, SH2B3, IDH1, TP53, ASXL1, NPM1, KRAS, CEBPA, FLT3, JAK1, CDC25C, PHF6, RAD21, WT1, U2AF2, RB1, JAK2, KMT2A, CBL, ZRSR2, BCOR, SRSF2, BCORL1, SAMD9, SF3B1, PTPN11, IDH2, MPL, CDC27, NOTCH1, STAG2, DNMT3A, PDS5B
Column: BLOODA_ADV-2023-010045-mmc3.xlsx-RUNX1_gene_list-Original_name; BLOODA_ADV-2023-010045-mmc3.xlsx-RUNX1_gene_list-Gene_symbol; BLOODA_ADV-2023-010045-mmc3.xlsx-RUNX1_gene_list-GRCh37_Ensembl_-_v87
Caption: Supplemental Table 2

Genes (34): BCORL1, PARP6, SRSF2, SNX25, BCOR, TP53, MT-ND5, JAK2, SLC12A3, NOTCH3, MAU2, SETBP1, MTA2, CDKN2A, ASXL1, MECOM, GUCY1A2, PPM1D, EZH2, PRKDC, COL2A1, TET2, CTCF, RAD1, MBD1, SF3B1, CBL, ASXL2, SH2B3, CREBBP, DNMT3A, MYLK, GNAS, IDH1
Column: BLOODA_ADV-2023-010045-mmc3.xlsx-CH_gene_list-Original_name; BLOODA_ADV-2023-010045-mmc3.xlsx-CH_gene_list-Gene_symbol
Caption: Supplemental Table 2

Genes (33): SF3B1, ASXL1, PARP6, TET2, MYLK, CREBBP, SETBP1, MTA2, SLC12A3, GNAS, SNX25, IDH1, CBL, CTCF, PRKDC, MAU2, GUCY1A2, ASXL2, BCORL1, CDKN2A, JAK2, DNMT3A, RAD1, SRSF2, PPM1D, NOTCH3, SH2B3, TP53, EZH2, COL2A1, MECOM, MBD1, BCOR
Column: BLOODA_ADV-2023-010045-mmc3.xlsx-CH_gene_list-GRCh37_Ensembl_-_v87
Caption: Supplemental Table 2

Genes (717): CDH17, SHTN1, TFG, ECT2L, SMARCD1, SRGAP3, DDX3X, ARID2, ABL1, PDE4DIP, ITK, SNX29, LYL1, NBEA, CDKN1B, ARHGEF10, HMGA2, ATM, OLIG2, FGFR4, PAX8, CEP43, SPECC1, SEPTIN9, PAFAH1B2, SET, KNL1, POT1, BCORL1, MNX1, FAT1, RARA, TFEB, PIK3R1, H3-3B, SDC4, ELF3, PER1, RAF1, DGCR8, NR4A3, CUX1, PPARG, MYB, SYK, KIF5B, KDM5A, PTPN6, ACSL3, KDM6A, GNAS, N4BP2, JAK2, USP44, PATZ1, TAF15, GRIN2A, KLF4, TCL1A, H4C9, TET1, CD28, CCR7, ERBB4, STAT5B, PBRM1, SOX2, RBM15, HOXA11, DICER1, STAT3, CPEB3, CYP2C8, H3C2, CSF1R, CASP3, RAD21, MLLT10, PLAG1, MUC16, BRAF, ACVR2A, HOXD13, LMO2, ATF1, ARHGAP26, CHD2, TRB, ZNF521, SALL4, RANBP2, TRRAP, PTPRC, MITF, TCEA1, MAP2K4, MUC4, ALK, VTI1A, WT1, ARHGEF10L, MAP3K13, NT5C2, KCNJ5, SOCS1, PLCG1, MSH6, SEPTIN5, SMARCB1, XPC, CBFB, ELN, GOLGA5, ACKR3, DEK, XPA, PTPN13, ETV1, NPM1, PPP2R1A, NDRG1, WIF1, TNFRSF17, NFIB, SH3GL1, NRG1, NUP214, SRSF2, BAX, FAM47C, DNAJB1, HLF, FKBP9, TNFAIP3, DROSHA, TRIM27, PTPRB, BCOR, LASP1, PTPN11, TCF3, CNTRL, CNBP, SH2B3, STAG1, TPM4, ERCC5, ERC1, GATA2, MEN1, NFE2L2, KLF6, MDM2, TGFBR2, SSX4, TFRC, TLX1, CHD4, MYCL, KRAS, JAZF1, EZH2, MAP2K1, DDIT3, ETV6, ZEB1, NTRK3, FANCG, SLC45A3, FAT4, FANCC, SEPTIN6, CBFA2T3, BCL11A, CRLF2, LPP, USP8, CDKN2A, SFRP4, MAML2, MUC1, SMO, NUP98, GATA3, LIFR, BTG1, TP53, MLLT6, ROS1, HOXA13, TMEM127, LEF1, FOXL2, CYLD, ZRSR2, GAS7, NOTCH1, BCL11B, MET, MSH2, LATS1, MED12, AFDN, DDX6, BCL9L, GNAQ, MLLT3, ZNF384, GRM3, NUTM1, MSI2, MAP2K2, PRKACA, BCL9, MYC, PDGFB, ERCC2, CREB1, RAP1GDS1, PHOX2B, FLT3, IL6ST, FLT4, RECQL4, U2AF1, BCL2L12, ARNT, AMER1, IL7R, PAX7, ZFHX3, IDH1, BRCA1, BCLAF1, PRCC, A1CF, RHOH, CREB3L1, SMC1A, FANCE, PCBP1, TRIP11, LEPROTL1, MLLT11, NCKIPSD, PML, TET2, CIITA, IKBKB, IRS4, PIK3CB, ACVR1, SOX21, TSHR, PRDM1, ERBB3, CTNNB1, ETNK1, COL2A1, BRCA2, GMPS, ARHGAP5, APOBEC3B, ARHGEF12, ELK4, ESR1, ZMYM2, ASPSCR1, SDHAF2, BCR, FANCF, BMP5, MPL, IRF4, CTCF, TSC2, DDX5, NFATC2, EML4, CEBPA, EXT2, FES, LZTR1, RGS7, CD79B, SDHA, ELF4, AFF1, WRN, WAS, DCTN1, RUNX1, PDGFRA, SPEN, B2M, IL21R, COX6C, TPR, THRAP3, CARS1, CSMD3, CASP9, HEY1, ARID1A, ARID1B, FGFR2, TEC, DDB2, MECOM, NTRK1, STAG2, CLTCL1, ZMYM3, GPHN, FBXO11, NFKBIE, PRDM2, MDM4, MTOR, PIK3CA, RNF43, GLI1, TRD, FBXW7, ZNRF3, CD209, KNSTRN, MALT1, NAB2, RGPD3, CASP8, KAT6A, STK11, CCNB1IP1, SUFU, FLI1, UBR5, OMD, CRNKL1, ATIC, TBX3, PCM1, SMAD2, KDM5C, KAT6B, CNOT3, NACA, TERT, EIF1AX, CHIC2, FOXO1, LCP1, EZR, KMT2A, SIX1, MRTFA, DDX10, CREBBP, SRSF3, RB1, TENT5C, FOXA1, IGK, TMPRSS2, FCGR2B, AR, FUS, STIL, BCL3, CD274, REL, CACNA1D, PBX1, SBDS, FAM131B, RALGDS, AKT3, SND1, PIM1, STAT6, HNF1A, H3-3A, ZNF429, VAV1, FOXR1, CXCR4, NSD2, GNA11, ZNF331, DNM2, AFF4, EBF1, ATRX, MYD88, MAPK1, ERBB2, BAZ1A, CRTC3, CIC, PRF1, VHL, PTK6, SSX2, MYO5A, BCL7A, PPFIBP1, CTNNA2, BCL10, P2RY8, BCL2, LRIG3, MLH1, IGL, CRTC1, RPL10, GPC3, KDR, RPL22, SSX1, TRA, ATP1A1, SIX2, NCOA2, EED, CNBD1, GPC5, RUNX1T1, HMGA1, POU5F1, FCRL4, MAFB, EPHA3, PTPRD, MAF, CHEK2, AXIN2, FUBP1, COL3A1, ACSL6, CNTNAP2, POLE, MYCN, RBM10, SDHD, FAS, S100A7, TSC1, RFWD3, CD79A, MTCP1, CTNND2, HIP1, CTNND1, ASXL2, FSTL3, LMNA, TNC, LRP1B, RAD51B, KTN1, DDR2, PPP6C, AXIN1, PRKAR1A, KMT2C, NCOR2, NF2, SKI, POLQ, SS18L1, ELL, POLG, SDHC, BCL6, ATP2B3, FOXO4, PTEN, CLP1, CALR, CDKN1A, MGMT, PWWP2A, IGH, CBLC, CCND2, SETD1B, POLD1, CSF3R, CDKN2C, TNFRSF14, PRPF40B, JAK3, TRAF7, LMO1, MLF1, NCOR1, SETDB1, DNMT3A, NBN, WNK2, HNRNPA2B1, SMARCE1, BRD4, NUTM2B, AFF3, BAP1, SF3B1, EXT1, FLNA, TLX3, ERG, ANK1, ROBO2, KIT, FIP1L1, TAL1, SMARCA4, SMAD3, NKX2-1, FOXO3, KAT7, BLM, MAP3K1, PRDM16, BIRC3, SETBP1, SETD2, STRN, NSD1, PICALM, RAD17, ITGAV, NF1, EPAS1, FANCA, CLTC, SGK1, FEV, BMPR1A, EIF3E, ZNF479, DCAF12L2, EGFR, PMS1, RABEP1, GOPC, CHCHD7, NTHL1, FNBP1, MAX, PPM1D, CDX2, NCOA1, KIAA1549, COL1A1, FOXP1, CBL, PTPRT, BARD1, HRAS, MACC1, MYH11, CCNE1, GATA1, LHFPL6, NUMA1, ZCCHC8, RPN1, NUTM2A, PTPRK, APC, CYSLTR2, TPM3, CCND1, ARAF, FGFR1, SUZ12, HLA-A, SDHB, PTCH1, SIRPA, ALDH2, ISX, CARD11, KEAP1, CCDC6, CDH10, EWSR1, TFE3, CD74, CDK12, SLC34A2, HOOK3, TOP1, TP63, BUB1B, RSPO3, HOXC11, HOXD11, PABPC1, MUTYH, RHOA, CANT1, MN1, CDC73, AKT1, KMT2D, NONO, CCR4, RPL5, PSIP1, BTK, ID3, YWHAE, NSD3, ETV5, TCF12, NIN, NFKB2, SFPQ, ERCC3, PALB2, ERCC4, HSP90AB1, FAT3, ASXL1, RMI2, EIF4A2, BRIP1, HOXA9, CREB3L2, FANCD2, TBL1XR1, CDH1, CAMTA1, XPO1, AKT2, JUN, MB21D2, CLIP1, NCOA4, TAL2, PAX5, MYH9, PRRX1, TRIM33, LATS2, BIRC6, RSPO2, EP300, PDCD1LG2, CHST11, PDGFRB, CDK6, NOTCH2, CEP89, FHIT, MSN, WWTR1, SRC, ATR, FLCN, AKAP9, CUL3, POU2AF1, HERPUD1, CCNC, LCK, PAX3, FAM135B, EPS15, HOXC13, SMAD4, USP6, HIF1A, KLK2, MYOD1, DAXX, DCC, ETV4, FBLN2, FEN1, MLLT1, ABI1, FGFR3, CCND3, TFPT, RNF213, IKZF1, CDK4, LARP4B, CDH11, JAK1, CBLB, SPOP, PMS2, IGF2BP2, PREX2, IL2, PRKCB, ZBTB16, KDSR, TRIM24, TCF7L2, EPHA7, FH, BRD3, SS18, HSP90AA1, ABL2, NRAS, RET, RAC1, IDH2, PHF6, LSM14A, QKI
Column: BLOODA_ADV-2023-010045-mmc3.xlsx-COSMIC_gene_list-Original_name
Caption: Supplemental Table 2

Genes (718): DGCR8, PIK3CA, USP6, SH2B3, GAS7, MECOM, RNF213, ERCC3, MEN1, USP44, REL, LRP1B, ARHGEF12, RMI2, WIF1, TBX3, MLLT10, CDKN2A, LEPROTL1, PAFAH1B2, CCR7, PTPN13, PTPRC, BAZ1A, CLTC, FOXR1, FANCF, NFIB, CREBBP, BAP1, CTNND2, LMO1, H3-3B, MACC1, ATP1A1, XPO1, ZNF429, TNFRSF14, NUP214, SPOP, LASP1, DEK, GLI1, ARID1A, SMARCD1, AXIN2, ARNT, NDRG1, TMPRSS2, GNAS, PTPN6, BCL9, DCC, ERCC4, SDHA, BAX, TFPT, MYO5A, CBLC, AFF4, PTPN11, SND1, RAD21, NF1, SMAD3, ELN, CRTC3, BRD4, MUTYH, PATZ1, OMD, TLX3, ASXL2, LATS2, GATA1, NR4A3, TGFBR2, SEPTIN5, TFRC, EPAS1, IRS4, NCOA2, KIAA1549, SSX1, FAM131B, SUZ12, ERBB4, TFEB, STAG1, MAPK1, ABL1, MUC16, BCLAF1, CBFA2T3, ZBTB16, FGFR1, MYOD1, TAL1, NACA, FIP1L1, TPR, U2AF1, SMO, FBXW7, SHTN1, BRAF, ATF1, ZNF331, LIFR, HIP1, EIF1AX, TRAF7, STAG2, PAX7, PTPRK, A1CF, FAM47C, LMO2, BCORL1, IKBKB, BUB1B, RSPO2, ELK4, PAX5, JUN, ACVR1, PLCG1, CEP43, DDIT3, GPC5, WNK2, RPN1, WWTR1, GOPC, DROSHA, BCL11A, RAP1GDS1, FGFR3, VAV1, MDM4, APC, ZEB1, CDH11, FKBP9, POLG, EML4, IDH2, TNFRSF17, FANCA, QKI, DDR2, SPECC1, PRDM16, CXCR4, DDX5, LPP, LYL1, PRPF40B, SDC4, DCTN1, TNFAIP3, WDCP, NOTCH1, RARA, SGK1, SLC34A2, ZNF384, DDX3X, COX6C, KDM5C, SYK, FGFR2, RALGDS, IDH1, CNBD1, MED12, GATA2, NT5C2, PRKCB, POLE, PMS2, HLA-A, IGL, MET, SETD2, CHD2, PCBP1, HOXD13, AMER1, PRDM1, EED, TET2, MALT1, TCF3, ASXL1, ECT2L, IGF2BP2, BARD1, RANBP2, FBXO11, MAP2K4, VTI1A, MYH11, PABPC1, P2RY8, AR, ALDH2, COL2A1, SOCS1, EPHA7, SIX2, POT1, HOXC11, CTNNA2, CCNB1IP1, HNF1A, LZTR1, SS18L1, PBX1, NTHL1, NCKIPSD, KTN1, ARID2, AFDN, SDHC, KCNJ5, ERBB2, HRAS, CDX2, STAT6, EBF1, TPM4, TRIM33, CD79B, CASP3, NRAS, POLQ, FAM135B, CD209, ATM, VHL, MSH2, MYB, CBLB, CD274, SRSF3, SDHD, FLNA, CREB3L1, CPEB3, TCF7L2, BMPR1A, HSP90AA1, CDK4, EPS15, PDGFRA, ELL, LCP1, SETDB1, MLH1, TP63, BRCA1, FOXO3, DICER1, MAP2K1, FANCG, CNBP, SSX4, DNAJB1, SKI, FOXL2, PDE4DIP, RPL22, LEF1, BRIP1, RAD51B, EGFR, ZCCHC8, CCNE1, N4BP2, MAP3K1, NCOR2, EIF4A2, NSD1, LMNA, TSHR, MAX, FSTL3, CHCHD7, SIX1, BTK, CTNND1, MPL, MYC, RGS7, JAZF1, ATP2B3, ROBO2, LRIG3, CYSLTR2, HERPUD1, CDK6, EZH2, RAD17, MLF1, FAT4, BCR, CDC73, FAS, POU2AF1, BCL3, ARHGEF10L, HLF, STAT5B, UBR5, EIF3E, FLCN, MLLT3, PALB2, CASP8, HOXD11, HSP90AB1, STRN, SETBP1, GRM3, HOOK3, ASPSCR1, KLF6, AFF3, GRIN2A, SET, PPP2R1A, EXT1, HIF1A, ZMYM3, ZMYM2, FLI1, PLAG1, CSF3R, LATS1, MRTFA, SALL4, MUC4, BCL2, LHFPL6, PAX8, GPHN, TLX1, SPEN, PTK6, FCGR2B, PIERCE2, TBL1XR1, IL7R, ARID1B, PRDM2, GPC3, ARHGAP5, ERC1, SOX2, BCL10, CCR4, MYH9, KEAP1, CDK12, FEN1, CREB3L2, ITGAV, TAF15, DDX10, BRD3, KMT2D, ERBB3, ANK1, FAT1, ETV6, MSI2, APOBEC3B, CARD11, MTOR, CYLD, ERCC5, SIRPA, CCND2, SNX29, ACSL6, TNC, MAF, ERG, CD74, MUC1, FOXO4, BLM, RAF1, ROS1, JAK2, FBLN2, KIT, PREX2, OLIG2, XPA, DDB2, TMEM127, STK11, LSM14A, MYD88, ARAF, MITF, FH, TSC2, GNAQ, MB21D2, JAK1, PTPRB, CIITA, CUX1, RNF43, WRN, ZNF479, PBRM1, PIK3R1, RUNX1T1, KAT6B, RABEP1, TAL2, BCL9L, ZNF521, CIC, FLT4, ID3, CLIP1, BCL6, CHST11, MDM2, MAP2K2, PRCC, STAT3, ETV5, NUTM1, MAML2, SMAD2, TCL1A, SMARCB1, NAB2, CTCF, PCM1, IRF4, ESR1, AKAP9, PIK3CB, YWHAE, CAMTA1, ACKR3, MLLT11, AFF1, KDR, PMS1, PER1, THRAP3, AKT1, PDCD1LG2, HEY1, NOTCH2, COL3A1, KLK2, LARP4B, PTCH1, TPM3, NUP98, SRGAP3, EXT2, TFE3, RFWD3, ATR, PTPRT, MN1, FAT3, CBFB, RHOH, FEV, JAK3, RGPD3, NSD2, NBN, TET1, SRSF2, CACNA1D, HOXA9, ETV1, HOXA11, ERCC2, ELF4, TRD, NFKB2, BMP5, MGMT, CEP89, GOLGA5, FUS, CHEK2, TERT, MAFB, SS18, TRA, CTNNB1, NUMA1, CALR, CDH1, H3C2, NF2, FES, TEC, TRB, ATIC, TCEA1, KAT7, IKZF1, NSD3, MSN, LCK, CUL3, TRIM27, FANCD2, ACSL3, GMPS, GATA3, IL21R, BTG1, CLP1, FANCC, PIM1, ZFHX3, FNBP1, KMT2A, RPL10, MTCP1, ISX, CHD4, NFE2L2, CYP2C8, ITK, NFKBIE, NCOA4, CREB1, MLLT6, SETD1B, FOXA1, SRC, CSF1R, GNA11, DNM2, EP300, BCOR, KLF4, ARHGEF10, RHOA, COL1A1, ETV4, CASP9, PICALM, PTEN, CLTCL1, RB1, IGH, DCAF12L2, HNRNPA2B1, TSC1, CBL, PPFIBP1, NUTM2B, KMT2C, S100A7, HMGA2, BRCA2, SLC45A3, SEPTIN6, PHF6, TRRAP, AXIN1, PRKAR1A, SOX21, TCF12, TRIP11, TOP1, ACVR2A, CCND3, MYCL, SFPQ, BIRC3, ARHGAP26, CDKN1B, SFRP4, TP53, PRF1, DNMT3A, IGK, XPC, SMARCE1, TFG, H4C9, AKT3, CHIC2, SH3GL1, FOXP1, FHIT, DDX6, MSH6, FUBP1, ETNK1, CRNKL1, PPM1D, STIL, KAT6A, PPARG, FOXO1, KNL1, IL2, CD79A, ALK, CSMD3, CDKN1A, CDKN2C, POLD1, CNTRL, NFATC2, BIRC6, PML, NTRK3, EZR, ABI1, FLT3, SDHB, RBM15, NUTM2A, ZNRF3, CNOT3, SDHAF2, BCL7A, CRLF2, ABL2, BCL2L12, KRAS, AKT2, EWSR1, ELF3, CEBPA, EPHA3, RPL5, FCRL4, CRTC1, USP8, TENT5C, KNSTRN, NPM1, SMC1A, KIF5B, NBEA, HOXA13, CANT1, FANCE, MLLT1, SF3B1, PWWP2A, TRIM24, SUFU, CCND1, PDGFB, PRRX1, SSX2, CDH10, NKX2-1, PPP6C, HOXC13, MYCN, NONO, H3-3A, CCDC6, NRG1, MNX1, BCL11B, RSPO3, RECQL4, SMAD4, RUNX1, FGFR4, KDSR, ZRSR2, RAC1, NCOR1, PSIP1, MAP3K13, NTRK1, CD28, KDM5A, CDH17, KDM6A, PDGFRB, SMARCA4, IL6ST, PTPRD, HMGA1, NCOA1, PAX3, ATRX, RET, CNTNAP2, POU5F1, B2M, SBDS, CARS1, CCNC, WT1, PRKACA, DAXX, NIN, PHOX2B, WAS, RBM10
Column: BLOODA_ADV-2023-010045-mmc3.xlsx-COSMIC_gene_list-Gene_symbol
Caption: Supplemental Table 2

Genes (705): FLT4, RSPO3, CCND3, HOXD11, CDH1, SMARCD1, PDCD1LG2, LMO1, CUX1, TRIP11, ZNF521, HMGA1, SMARCE1, DDX3X, MAP2K4, NFE2L2, ARAF, MSI2, CCR7, CEBPA, SDHB, ERBB2, PRF1, DDR2, VAV1, KLF4, CANT1, ZNF331, SPOP, TAL1, KIAA1549, WRN, SND1, SF3B1, CLP1, TP53, AMER1, FOXR1, H3-3A, SLC34A2, DDX10, CEP89, NCKIPSD, BTK, NUTM2B, RNF213, XPO1, GRM3, ARHGEF10, CBFA2T3, LHFPL6, NF1, PTPN6, CLIP1, CDH10, ZRSR2, ITK, PRRX1, CBFB, CHIC2, HNRNPA2B1, FUS, MUC1, ZEB1, IRF4, BRD3, TNFRSF17, CXCR4, EIF1AX, CD74, BCOR, GNAQ, HOOK3, MSN, CD274, STIL, LATS1, CTCF, STK11, SMAD2, SOX2, NOTCH2, NUTM1, UBR5, WNK2, KIT, FGFR3, NF2, PRPF40B, MTCP1, NIN, SDHC, TPR, RPL10, ZNF479, FGFR4, KDM5C, ZNRF3, QKI, GMPS, FBXO11, AKT3, LRIG3, ETV5, SIRPA, CHST11, MLH1, AXIN1, LATS2, OLIG2, B2M, POT1, PRDM2, CUL3, SIX1, EWSR1, NAB2, ABL1, FUBP1, EZR, BCL9L, ETV4, PTPN13, FANCA, IRS4, ERC1, ARNT, ARID1B, RAC1, CDKN2A, TPM3, ELK4, HERPUD1, SS18L1, IKBKB, DNAJB1, EPAS1, PRKAR1A, MET, RHOH, EZH2, LMNA, ABL2, KMT2A, LCP1, EPHA3, FAM47C, GNA11, ACVR1, EXT2, CCNC, STAG2, ZNF384, IKZF1, JAZF1, TPM4, BCL6, BCORL1, ATF1, IDH2, ERCC3, ARHGEF12, XPC, FANCD2, BCR, SDHA, LEF1, TAL2, AKT1, PRDM16, TFE3, MPL, CASP3, HRAS, SYK, TLX1, WIF1, PDGFRB, FOXO4, MB21D2, CLTC, SEPTIN6, GPHN, MLF1, THRAP3, BAP1, MYB, MYCL, CBLC, FAS, SOX21, BRAF, SDC4, SBDS, FANCG, CRNKL1, H3-3B, CRLF2, AFF1, NCOR1, HNF1A, ATIC, PAX8, TSC1, TFPT, VHL, MALT1, PAFAH1B2, KDR, CBLB, TNFAIP3, LSM14A, CHCHD7, MLLT10, TCL1A, TSHR, BIRC3, PTPRD, SMC1A, FAM131B, ERCC4, RPN1, SIX2, RAD21, CNBD1, LPP, HOXC11, BLM, CREB1, HLF, NFKB2, ZMYM3, POLQ, PRCC, CSF1R, USP8, FAT4, KNSTRN, CTNNB1, SMARCA4, CASP9, MLLT11, FHIT, ETV1, SETD1B, KAT6A, ETNK1, PDGFB, FGFR2, DAXX, FAM135B, MLLT1, MAP2K2, RBM10, ZMYM2, FNBP1, REL, FOXP1, TCF3, JUN, FLI1, NUMA1, KLK2, NBEA, MDM2, MTOR, SH3GL1, COL1A1, ACKR3, BCL7A, DCAF12L2, DGCR8, LIFR, CCDC6, CYP2C8, P2RY8, NACA, PALB2, FBLN2, SEPTIN9, IL2, ERBB3, NRAS, ZBTB16, DCTN1, BMP5, GPC3, PABPC1, SKI, MN1, POLG, ECT2L, ID3, SLC45A3, CCNE1, HEY1, CD79A, KRAS, FOXA1, NFIB, AXIN2, PAX3, PLCG1, CNOT3, MYH11, TFG, MAP2K1, GOPC, CDK6, MACC1, IL21R, MYO5A, CD79B, SFRP4, SFPQ, SS18, NFATC2, MAX, TRIM33, ALK, CSF3R, RARA, CDKN1A, FEN1, KAT6B, SETDB1, U2AF1, KDM6A, TET1, TCEA1, SRSF2, NCOA2, KTN1, MYC, TBX3, APOBEC3B, NUP214, SMAD3, RGS7, PRKACA, PML, EBF1, MDM4, STAT6, PPM1D, KDSR, CHEK2, TET2, EIF4A2, NRG1, CCND2, ACSL6, COX6C, SALL4, BRCA2, NR4A3, RPL22, TLX3, PLAG1, ZCCHC8, PPARG, LARP4B, NUP98, RNF43, ARID2, NFKBIE, PWWP2A, PTK6, HIP1, ATP1A1, LEPROTL1, PTPN11, OMD, JAK2, KAT7, KEAP1, PBRM1, ATR, FLNA, POU2AF1, CREBBP, NONO, EML4, PTPRC, PSIP1, CDK4, ASXL1, CAMTA1, ATP2B3, MYH9, MGMT, KMT2C, BAX, FBXW7, EPHA7, PATZ1, HSP90AB1, FH, FCRL4, GLI1, WT1, CEP43, XPA, NT5C2, CNBP, ARID1A, CYSLTR2, ARHGAP5, FOXO1, TENT5C, TBL1XR1, ATRX, SPEN, AFF3, MECOM, POLD1, AR, PPP2R1A, LYL1, ZNF429, ERCC5, RPL5, SMAD4, ARHGAP26, TFRC, RUNX1T1, BCLAF1, ERCC2, ATM, APC, RMI2, ITGAV, GNAS, CPEB3, SHTN1, BCL11B, CALR, MYCN, SEPTIN5, BRCA1, SRC, ELF3, CIC, RABEP1, MAF, POLE, HOXA13, PHF6, CARS1, N4BP2, CACNA1D, FAT3, DDB2, FAT1, COL2A1, CNTNAP2, CTNND2, DDX5, PHOX2B, TP63, CRTC1, DCC, CHD2, RET, KCNJ5, SSX2, GATA3, NSD1, RB1, CREB3L1, RAD51B, BCL3, MITF, FES, SMO, LCK, PTPRT, RHOA, EED, FSTL3, ESR1, NCOR2, USP44, PTPRK, CIITA, CD209, EP300, DICER1, CNTRL, ACSL3, COL3A1, DDX6, ELF4, MYD88, ASPSCR1, FANCF, FEV, ROS1, PTEN, ERBB4, FOXO3, DNM2, IL6ST, PIM1, KLF6, S100A7, SETD2, MED12, MUC4, TRRAP, MUC16, SSX1, JAK3, PBX1, STAT3, YWHAE, GAS7, CASP8, CSMD3, KDM5A, NTHL1, TNC, EIF3E, TFEB, RALGDS, AKAP9, CDH11, BARD1, CD28, RAP1GDS1, HLA-A, CDX2, CDK12, CTNNA2, PIK3R1, CBL, NSD2, SH2B3, CDH17, SETBP1, CCND1, SDHAF2, AFDN, HOXD13, CREB3L2, ETV6, SMARCB1, FGFR1, TRIM24, WWTR1, CTNND1, RECQL4, BMPR1A, KMT2D, CARD11, CYLD, PCBP1, TSC2, PER1, AKT2, RANBP2, ABI1, PAX5, ELN, FLT3, RFWD3, NOTCH1, PDGFRA, HIF1A, CRTC3, PAX7, BRIP1, PTCH1, WDCP, ZFHX3, HOXA11, MEN1, EPS15, PMS1, LASP1, GATA1, FOXL2, TEC, AFF4, HMGA2, SET, TERT, PRDM1, CHD4, TMPRSS2, PIK3CA, SRGAP3, GRIN2A, ISX, TRIM27, STAG1, NSD3, FCGR2B, WAS, GPC5, BCL9, SPECC1, PIK3CB, IDH1, RAF1, BCL11A, FLCN, EGFR, KIF5B, PICALM, DROSHA, BIRC6, PDE4DIP, ACVR2A, EXT1, PRKCB, NPM1, ELL, ASXL2, PTPRB, TRAF7, MUTYH, ANK1, IL7R, POU5F1, CDKN2C, ALDH2, PIERCE2, FANCE, NUTM2A, DDIT3, FKBP9, NTRK3, RSPO2, CCR4, MYOD1, STAT5B, PPFIBP1, MAML2, SUZ12, GOLGA5, CCNB1IP1, PCM1, BUB1B, MAP3K13, A1CF, TGFBR2, LZTR1, ARHGEF10L, CDKN1B, MLLT3, MSH6, NKX2-1, NCOA1, DNMT3A, NTRK1, MAPK1, FANCC, PMS2, RAD17, JAK1, NDRG1, TCF12, SOCS1, PREX2, PPP6C, SRSF3, BCL2L12, MNX1, SGK1, BTG1, TOP1, TMEM127, RUNX1, BCL2, LRP1B, KNL1, VTI1A, ERG, MAP3K1, RGPD3, HOXC13, MAFB, USP6, NBN, BRD4, DEK, STRN, LMO2, SUFU, MSH2, MRTFA, GATA2, TCF7L2, BCL10, CDC73, CLTCL1, HOXA9, BAZ1A, TNFRSF14, RBM15, FIP1L1, HSP90AA1, IGF2BP2, ROBO2
Column: BLOODA_ADV-2023-010045-mmc3.xlsx-COSMIC_gene_list-GRCh37_Ensembl_-_v87
Caption: Supplemental Table 2

Paper: PMC10582382
